Source: Rummagene, which extracts columns of genes from supplementary tables. Genes are given as human symbols even where the study used another organism, and not in the table's order.

Genes (9): SP5, SP7, SP8, SP9, SP1, SP2, SP3, SP6, SP4
Column: 10661_2025_14928_MOESM1_ESM.docx-24-Strážnice_channel_bars; 10661_2025_14928_MOESM1_ESM.docx-28-Strážnice_channel_bars

Paper: PMC12738593
